Gene lists read by software from the paper's tables and supplementary files (Rummagene). Names were converted to human gene symbols, whatever the organism studied; row order is not kept.

Genes (8): ASPH, CASP8, TBC1D10A, PERP, BAK1, BAD, CYFIP2, FADD
Column: gb-2008-9-4-r64.nxml--Gene
Caption: Trueclone™ expression vector collection. We co-transfected 96-well plates with single cDNA expression vectors and DEVDG**2**  Genes that induce release of dNGLUC activity in SNASPHBAK1PIR121PERPTBC1D10AFADDBADCASP8

Paper: PMC2643935
